Paper: PMC11839475
Source: Rummagene, which extracts columns of genes from supplementary tables. Genes are given as human symbols even where the study used another organism, and not in the table's order.

Column: 41586_2024_8420_MOESM1_ESM.pdf-64-Unnamed_0
Genes (8): EDAR SLC22A4 TYRP1 HLA-C SLC45A2 FADS1 IRF4 EXOC2

Column: 41586_2024_8420_MOESM1_ESM.pdf-67-Gene
Genes (11): IRF4 SLC45A2 GRM5 ZSCAN31 EDAR SLC22A4 EXOC2 TLR10 TYR TYRP1 SYN1

Column: 41586_2024_8420_MOESM8_ESM.xlsx-S6_1_-_list_of_genes-Gene; 41586_2024_8420_MOESM8_ESM.xlsx-S6_2_-_high_coverge-Gene
Genes (17): FADS3 TYR MC1R FADS1 TYRP1 OCA2 KITLG SLC22A4 IRF4 GRM5 SLC45A2 SLC24A4 PNPLA3 FADS2 EDAR EXOC2 HERC2

Column: 41586_2024_8420_MOESM8_ESM.xlsx-S6_3_-_Ranis4_1240k-Gene
Genes (15): FADS1 KITLG TYR PNPLA3 MC1R OCA2 EXOC2 IRF4 SLC24A4 HERC2 TYRP1 FADS3 EDAR FADS2 SLC45A2

Column: 41586_2024_8420_MOESM8_ESM.xlsx-S6_4_-_Ranis12_1240k-Gene
Genes (15): SLC45A2 SLC22A4 HERC2 PNPLA3 EXOC2 FADS2 FADS3 KITLG FADS1 TYR IRF4 OCA2 EDAR MC1R SLC24A4

Column: 41586_2024_8420_MOESM8_ESM.xlsx-S6_5_-_Ranis87_1240k-Gene
Genes (13): EDAR HERC2 EXOC2 FADS2 FADS1 IRF4 OCA2 SLC24A4 TYRP1 TYR KITLG SLC22A4 MC1R
